Paper: PMC10641274 (part 2 of 2)
Gene lists read by software from the paper's tables and supplementary files (Rummagene). Names were converted to human gene symbols, whatever the organism studied; row order is not kept.

Column: mmc2.xlsx-FOXK1_Insulin-SYMBOL
Caption: Multimedia component 2
Genes (1844): SMAD4, MEGF8, SLC35F6, RASSF1, ZFHX3, FAM20A, GRB7, MFAP1, TRMT1, SKA3, ZNF443, ZC2HC1A, MAP3K13, UNC93A, ZFTRAF1, AGBL3, SLC13A3, FAU, USP42, DNAH1, OARD1, BAP1, IFIH1, SYCP2L, CHRNB3, XPO1, RSRC1, GTPBP3, TCTN3, KLC1, SOCS2, CDC5L, MAST4, SIAH2, PDHX, CCT8, NT5C2, GON4L, TLE5, COASY, UBXN2B, RCAN1, DPH3, NUAK2, CLEC16A, TRAPPC8, SLC7A2, AZIN1, USP12, UGT2B10, ENC1, LECT2, ACTR1A, CDKL5, ORC1, DUSP1, MRPL36, TMEM17, L3MBTL1, KDM4C, GLUL, ALDH18A1, CDK14, ERMARD, PRC1, PROZ, NAA20, USF3, ASXL2, KCNC1, SCNN1A, SEC63, FUT9, GRWD1, MIF, DCBLD1, NFKBIZ, IHH, SLC25A15, SH3GLB1, NCMAP, SECISBP2, SCFD2, CRYBB3, ALDH1A2, ELF1, RNF114, IRF2BPL, MYOM1, KLHL35, PPP1R37, PCK1, MFF, MRPS28, RABGAP1L, SSR1, SPMIP2, ZNF92, SPATA17, ZDHHC12, ABTB3, GNAL, CAAP1, ZNF750, TBX15, FDFT1, PHF20, COX7A2, GLRX, TRNT1, PPM1K, WDR4, MYCN, ARHGEF16, BDP1, NOP58, LLPH, BTBD16, NPAS2, WDR7, TULP4, RPL37A, MAGOHB, COX16, SSRP1, TLCD4, GFM1, GLDC, PTGIS, ELAPOR2, AK2, PTPRG, WDFY1, HSF2BP, HIPK1, SPRING1, COMMD9, RAB4A, FAT1, JARID2, TBC1D8, GLOD5, CD302, PTCH1, FAM117B, ENSA, CHN2, HERPUD1, ZSCAN25, CANX, SIKE1, NUCLEOLIN, SLC38A6, CLDN14, RAPGEF6, TRIM28, USP54, SLC38A7, UMPS, AGAP1, PSMD1, ZNF133, YEATS4, CST3, ETS2, SOWAHC, SLC30A5, G3BP1, ZNF778, ART4, AGTR1, LARP1, PARP11, INO80C, VWA1, USP25, SP110, RBM15B, AKIRIN2, MTDH, BCOR, CD68, IFIT1B, IPPK, ASCC2, PIAS1, DNAH12, COA1, MAGI3, SNIP1, NAB2, DYDC2, FGFR4, GCNT2, HPCAL1, SCAND3, ESCO1, RAE1, TECTB, TRIP13, MBTPS2, TOX3, TTLL2, B3GAT3, USP33, KLF3, CSNK1D, HK2, PPP2R1B, TRAPPC12, MTR, PHAF1, METTL23, MBTPS1, ERCC2, PRPF8, UTRN, MYBPHL, SLC29A3, ACADM, ECD, MTRR, MYBL1, MVB12B, WWOX, ZNF540, KCTD20, CCNA2, MICALL2, MFSD8, APC, KYAT1, UBR4, LYZL4, ZNF213, CNNM2, OSBPL9, ZFP36L1, SURF6, PPP1R21, RPF1, ATOSB, DNPEP, PPL, NDRG1, RHOBTB1, KDM3A, NUP210, SUMF1, SMIM11, ZNF367, CAPZB, ZSCAN5A, SDHAF1, ZNF441, LARS1, CSMD1, ZBED11, SECISBP2L, RPL37, DMTN, ACTL6B, SS18L1, TMOD3, SDC2, ENPP7, BTRC, NUDC, ZNF287, STAU1, C18orf63, HSP90AB1, LTAP1, FEZ2, SLC7A1, KALRN, CSNK1G1, HMBOX1, ZNF777, KPNA1, FLOT1, SAV1, MLLT6, DENND3, TMEM106A, RPS21, NDUFA7, SLC19A2, WASF3, GLRX5, ANAPC4, PTPRF, KIAA0408, DSG4, SDC4, CMIP, SQOR, SPRY1, PSMB2, ACAD8, CYB5B, SLC39A11, SLC22A23, CPE, PKDCC, COMMD1, IFNK, ZC3H3, ENOPH1, CDK5RAP2, PSMG4, GEMIN8, SYNE1, DISC1, TP73, MRPL9, FOXP1, ABHD12, STT3B, SCAF11, RBM19, FAM3B, HILPDA, SRSF11, PHF1, PDCD7, FILIP1L, TCF7L1, CCDC57, DLAT, PLEKHM3, FKBP2, UBALD1, FARP2, FN3KRP, CYP2A6, MED8, CAMKMT, EXOSC3, PPTC7, EEFSEC, FNDC3A, KIF18B, AKAP13, FRAS1, FOSB, PARVA, PDE4B, PTPN3, UTP18, KLF6, CDS2, POLRMT, CKS1B, KHSRP, CRYAA, ATP6V0A1, RABGEF1, HDAC8, EIF2B2, UNC13D, ARHGAP26, ANP32E, NR3C2, ATP5MC3, TRIM56, USP1, ZDHHC14, CFAP20DC, ZNF565, CCN1, ZKSCAN5, CLN8, SMNDC1, KIDINS220, GSTO1, SCLT1, TTBK1, ZNF311, TBC1D22A, RAI1, DDIT4, SNAP23, MTSS2, BUD13, MED27, DNAJB12, ZNF805, FANK1, KCNH6, WRAP73, PDE12, IFRD2, RANBP9, NUAK1, SLC31A1, ZNHIT6, NUP35, ABITRAM, ACVR1B, LRRFIP1, FBXW11, UBE2W, GLA, GLYATL3, TTC3, CLN3, PRKAB1, TRIM40, SYF2, RAD51B, MYBL2, GDAP2, KIF2C, MORC2, CD164, CALCRL, SYN3, SLC1A7, FBXW2, ARFGAP2, ATP6V0D2, EPHB4, ZNF217, ZMIZ1, PHLDA1, INHBB, DCTN4, CD46, HMGCS2, CEP131, STRN, ZDHHC8, GDA, ATP8B1, SHCBP1, CACFD1, GPS2, PDE9A, TXLNG, STX1B, ZNF33B, MAP3K8, RAB7A, WASHC4, NES, AJUBA, MAPK14, FTSJ1, CPXCR1, SLC7A11, SERPINA7, TXNDC17, ELF3, CSNK1E, CAPZA2, MRPL42, ESYT3, ETFRF1, POLR1F, PTPN13, NRIP1, EIF5B, NEK10, BCL2L2-PABPN1, RASSF10, CCZ1B, FAM194C, DHX8, HYPK, CCNF, E2F3, ADAM9, CCR7, UQCR11, ANKRD46, UFM1, PAPOLA, SORBS1, PLCXD2, MTSS1, PCCA, DUSP16, STARD3NL, DOLPP1, AKAP14, PSTK, HMCN1, NEIL3, WARS2, CR1L, IGFBPL1, CARS2, SEMA4C, DHFR2, EPN1, GPT2, SLC71A2, CHKA, ERLIN2, RAB3GAP1, GORAB, RAD9A, BUB3, LPCAT2, USP48, PLXNA2, FAM120AOS, CERS6, MGAT4A, BTF3, PRDM2, NFATC3, TIMP2, PRRT2, LMO7, ZNF618, COBL, ZNF572, RHOU, SULF2, GDPD1, TRAPPC9, GNG7, ZNF684, ZNF33A, RAP2B, SKI, PCLAF, PRDX1, MRPL32, ALKBH3, TMBIM4, FAM107B, NAGLU, PHF21A, PHF10, SDHAF2, KMT2D, TMX4, CCDC85C, RUVBL1, SNTB1, COP1, GLRX2, NEU1, EIF2D, TRAPPC4, MPP7, PPIP5K2, TTC7A, BUB1, MMP15, ATP9A, PLA2G2E, TADA1, DNAJC2, NUS1, RTKN2, GATA4, SPATA33, SOD1, C2CD5, TM9SF2, ARRDC2, TIGD4, SP140L, TXNDC11, CLCN3, MEIS1, LSM7, RABL3, ACVR2A, SLC25A3, DHRS3, CDC42, FGGY, SLC9D1, TBL1XR1, PMF1-BGLAP, TCEA2, JUNB, CROCC, GOT2, SUPT3H, CMTR1, TM2D3, CLU, TRIM42, PFAS, STARD4, C9orf43, HERC3, MYO18B, DOP1B, ARK2N, RSF1, ARHGAP11B, ARID1B, ZNHIT3, CDKAL1, ZNF451, SPTLC3, ANKRD1, PRPF38B, THOC1, UNC93B1, MAGEF1, SORL1, POLR1B, PEMT, KLHDC10, ENGASE, ZNF615, RFK, MBNL2, PRKAG2, MDN1, IFI6, EMP3, FBRSL1, ATXN1, CDKN1A, GPC6, SLCO2B1, GNL2, OXSM, UQCC6, CENPH, ARL4C, HLF, ATG4A, FAM47E, CAMK2N1, PHB1, NUP54, SKP2, ORC6, ACTN4, ZC3HAV1, SGSM2, ITGB6, SUFU, ZNF775, SKOR1, TNFRSF11A, PBRM1, CHST3, CARS1, BUB1B, AVPI1, DCTD, ADIPOR2, DGAT1, HSD17B2, HUS1, HMOX1, DHDDS, B4GALNT4, NAT9, ZBTB10, GUCA2A, UGT2B7, TTLL4, NOL10, CISH, SULT2A1, SH3BP4, VCP, BICRA, DHRS2, CCNT2, EGLN2, GLB1L, ARG2, ADAMTS9, AIMP1, TNFAIP3, TBCE, TRAPPC2, B3GNT3, ZNF331, NFIX, ID1, AIRIM, NAXD, LRP5, H1-0, ASAP2, CSF1, SGTA, ARID1A, MRPS10, AXIN2, LHPP, RRAGA, SORBS3, PSMB7, PEAK1, SMARCA1, DOCK6, SLC35B4, LNP1, CCNYL1, IBA57, MCCC2, LCK, MOGS, NIFK, GNA12, C4BPA, FAM161A, TTLL11, LDHD, CHMP1B, MGAT1, DNAJB5, SLC30A1, MTMR7, RPL31, GRAMD2B, PTDSS2, ZHX2, MIEF1, NPRL2, RBAK-RBAKDN, ACOT12, TBCD, USP14, EMC8, DKK1, HS6ST1, CWC22, IL13, ZNF563, SLC25A46, TRABD2B, GLB1, CYB5D2, STX11, MLEC, ABCC5, COPS9, SEC61B, RNGTT, ITGA1, SORBS2, HYCC2, DUSP6, CDV3, TIE1, TBC1D16, HMGB1, XBP1, TTR, BARD1, RPS24, MTERF4, EXOSC4, B3GALT9, COBLL1, FBXW9, BABAM1, ADSS1, ATAD2, S100PBP, GKAP1, APOB, ZSCAN12, SLC39A13, FNDC3B, DFFA, MATCAP2, EXOC3L4, BRINP2, MNT, ZNF445, RFLNA, CCDC15, SQSTM1, KCTD14, GADD45B, DPRX, ABCG2, RXRA, SMAD3, ATP6V1C1, PCMT1, CMTR2, TAX1BP1, DUS3L, KIF11, DNAJC25-GNG10, CBX4, ARHGEF7, DPAGT1, EVA1A, FANCF, MCM5, MAPK13, ANGEL1, FIRRM, PBXIP1, TOMM6, FAM171A2, LYRM1, B9D1, HNF1B, ANKRD12, WDR91, TPCN1, VPS33A, MBNL3, LMF1, PON2, ZNF511, TNFAIP8, MYLK, DHCR24, PXYLP1, GSTA2, DLGAP5, EIF4G3, RIPOR3, ADRA1D, THAP2, WDR18, FTH1, FOCAD, KDM5C, TCF7L2, GARIN4, PRXL2B, ANKRD55, GRAMD4, NEDD9, PTCHD4, POT1, SURF1, UBE2E3, DENND11, PSD4, FBXO31, BCL7A, CCDC9B, AIFM3, ODC1, RASL11B, MAS1, EEA1, CHP1, RHBDL3, CD37, EED, EDC3, GCA, HNF4A, TSHZ2, PBX1, FTSJ3, DARS2, ZNF2, HIBCH, EMC3, PDCL3, LPP, RELL1, CTNND2, RNPC3, RNF157, SHOC2, MRPS15, IMPA1, EPS15, HAAO, ERMP1, MAP3K9, MYADM, PIP4K2A, DAAM1, ZNF23, RNF138, ZDHHC2, CTDNEP1, GNE, INO80D, TXNDC12, TGFBR2, PPIA, GBE1, RPRD1A, SDHAF3, PGAP2, ZNF644, RGS12, LURAP1L, SWT1, CDC25A, SUSD1, SERPINA3, TMEM87B, PLCH1, NCDN, RPS9, PELO, AMZ2, RAB11A, SIRT6, KANSL1L, GRB2, CPNE5, PIGP, ZNF227, LENG8, AHCY, TASP1, BAG2, LYSET, NCAPG2, POLR1H, MIB1, VSNL1, SLC38A2, CITED4, PMVK, ADPGK, TBX2, DLC1, HNRNPR, YES1, COX4I1, ALB, SORT1, SIN3A, UCKL1, TMSB10, GNAI1, ARHGEF19, SACK1D, ZFX, BRD7, SPPL3, KANSL3, ADI1, FAM20C, GADD45G, BLTP2, NARS1, SAMD4A, MORN2, MED30, ORMDL3, CPLX2, POLI, SCGN, PLEKHH3, ATP11A, SOX4, HAPSTR1, DPH1, ETFB, HDAC4, C9orf152, IL4R, GEMIN7, ISOC2, PKN2, ST14, CCT4, LMNB1, SRF, RNF43, TXN2, BCL2L1, ZBTB11, KDELR2, SNX10, RPL38, C12orf76, C3, RBPJ, MED21, RPL19, ZSCAN22, HIF1A, GOLGA7, JAK1, BBS12, MRPL15, BPI, TXNL1, CHL1, TCAF1, IRF1, PTPRA, KCNC3, AARS1, ZNF706, RNF39, CELSR3, C8B, MPV17, KLHL20, ARL5A, KLHL14, FASN, AHNAK, MYL12B, MAPRE2, KRABD4, PDE5A, ORC3, MTO1, BLOC1S6, UNC13C, CNOT11, BLM, RPL24, MXI1, NEMP2, POC1B-GALNT4, NXT1, SLC25A45, B4GALT1, H2AC8, DNAJC5, AP4S1, VDAC2, ERV3-1, DNAJC27, SLC35A5, TBC1D14, HSPBP1, RBM20, FBN3, CNOT8, GUF1, PACSIN2, MCM10, NDUFC2-KCTD14, RANBP3, TMBIM1, LCORL, ZNF875, ZNF461, IER3, TDP2, NDUFS3, RAP1GAP, AKTIP, SYNE2, MAP3K3, GNGT2, PPP2R5A, MMD, PCGF1, TCP11L2, KIAA0232, ANAPC13, SMAD9, EPS8, NKAIN1, MIGA2, CD28, DDIAS, ACSL4, PRM1, UPF2, CCDC40, PROX1, RTN4RL1, CYTH1, SLC30A3, ZNF585B, STOML1, UBAC1, ICOSLG, BMS1, SYT10, PURB, PPIF, STXBP6, PRAG1, ID4, ZFP64, TTL, RBSN, RALB, VPS54, FAXDC2, SMG8, ZNF527, CSNK1A1, UBE2H, TRIB1, VEGFB, IRF2BP2, ARHGAP5, MRTFA, PPIL1, SLC26A3, TRAK1, TRIM31, NRAS, DAPK1, NOL11, PTHLH, FOXN3, PLA2G15, GTPBP4, PPFIBP1, FLNB, LRFN2, ZC3H7A, SAMM50, TRIO, CPT1A, MAN1A1, LMAN2L, EIF3M, ATP5IF1, AUTS2, PIGZ, ADGRD1, ULK4, ING1, COPA, THUMPD1, STRAP, NTN4, RNF13, MOSPD2, SCG5, SLC35F5, PDAP1, TNFRSF19, PARPBP, EGFR, GOLGA1, SLC4A2, ACOT9, NCOA4, RBCK1, SELENOP, PSMA3, TRMT2A, PANX1, CCDC159, HARS2, SNORC, ZNF223, SPPL2B, PARP2, FAM91A1, NFE2, FBXO11, SCPEP1, DNAAF3, FZD5, ARHGAP21, RRP15, SYT13, PAICS, IPO8, KDM5B, DNAJC24, ANKRD17, TJP2, LNPK, RPLP2, BAIAP3, ELL, NSUN6, CEMIP2, RTRAF, ABCB9, YKT6, UBXN6, TRIM27, CEBPA, YAF2, ST6GAL1, UGP2, GALE, SAXO2, ATP6V0E1, TESK1, SMARCAL1, WBP4, DYNLRB2, GLE1, CCNB1IP1, PEX39, GUK1, ADGRG6, SKA1, CRIM1, PPM1A, TECPR1, KIF12, SMAP2, SPSB4, NOC2L, RWDD4, MIDEAS, NABP1, LZIC, ZNRF4, CP, FCGRT, NEURL1, C5orf15, ADM, ZNF704, OAF, ANXA2, TRAPPC6B, TMEM68, UROS, C2orf72, MSMO1, CDRT4, APPL2, TBCCD1, ACTR3C, RHPN2, ARL4A, PLAC8, IGLL1, PANK2, SACM1L, SRSF4, METTL8, FOXA1, SCML4, HNRNPU, SERPINA1, GSE1, TLE1, ALDOA, ADPRS, STOM, XRRA1, TBPL1, IGF2BP3, IRF2BP1, DDX24, PLAAT2, SNX31, DACT2, P2RX7, URM1, SKP1, CUEDC1, CTNND1, B4GALNT2, GGNBP2, COX18, PLEC, CALR, SERPINB1, GLCE, PIM3, SLC6A11, PRR14, NADK2, GRK5, ZRANB1, ZFYVE9, PYGB, HS1BP3, UBR5, LAPTM4A, HEXB, DNAH14, COG2, HADHB, RPH3AL, ITIH3, PNRC1, ID2, EGR3, NRARP, ATP6V0B, MCOLN1, MAPK3, H2AC15, DPYSL2, ITPKC, SLC45A1, GTSF1L, IBTK, MRPL21, GMNN, MAGI1, NDUFA10, NRP1, RFWD3, RNF8, RPS27, DDA1, NHERF2, RAB10, IPO7, PIK3AP1, NDOR1, TMEM126A, GABARAP, CHFR, YAP1, FARSB, FGD4, SPTBN1, SCRN1, SEPTIN9, PPRC1, BCCIP, NPNT, APMAP, TMEM170A, SMARCA2, CCDC59, PSMA1, PROCA1, TAOK3, BOD1, ARL15, AKAP8L, ADAT2, SNX13, PACRGL, SBF2, TSLIG3B, FKBP1B, NSRP1, CEP128, PTMA, XPNPEP3, DPP9, DEPDC1, CCR8, ALDH4A1, PPP6R3, SLC23A2, XXYLT1, PSTPIP2, TP53BP1, CEACAM1, MGAT2, SYNCRIP, TTLL12, MDH2, DLGAP4, FYRD1, UGT2B15, GRIK4, EIPR1, CCDC117, ZFP62, CDX2, POLR2M, ZBTB49, JAML, GRTP1, GOLIM4, SPHK1, PCNX4, ACOX2, PMM1, SAT2, TMEM181, TNRC6B, KAZALD1, TMEM191C, KDF1, LYRM4, RIPK2, FOXJ3, HDAC6, CDC73, ID3, SAFB, SNX29, POP4, AHCYL2, HMGCS1, ST3GAL6, SLC44A1, LEAP2, TPP2, NFE2L1, BFSP2, TMEM170B, PCDH20, TTLL5, ATP2C1, PES1, FAT4, UBN1, STOML2, SUV39H1, SMAD7, SLC12A6, NFATC2, AHDC1, LGR4, ZNF410, NUDT9, AGGF1, COX7A2L, UBXN11, GBF1, CCP110, NR4A2, ABCD3, GUCA1B, DARS1, TRMT11, S1PR1, KCNK9, OAZ1, MEMO1, WAPL, EPHA2, SERPINA4, FOXA2, SMTN, MCM4, PCDH1, ADRB3, RFC4, ZNF790, PROKR2, NR2C1, TM2D2, GATAD2A, MFSD1, TVP23B, IGFBP3, MBP, CHID1, AKAP8, RBM33, CDH1, EDA, AOPEP, CUX1, C1orf210, LYZL1, ANGPTL4, PDCD10, PLEKHO1, TXNDC16, CNTRL, TMEM14C, LCAT, CTSB, USP11, GTF2F2, ZFP90, FDX1, UPP1, ZNF362, SNRPF, ECE1, JMJD4, BCDIN3D, DNM1L, SLC49A4, GTPBP1, ATN1, TRAF2, BTAF1, NMNAT1, CCNK, AP1G1, KANK4, DNAJC14, HNRNPA1L2, ALDH5A1, SLC25A40, MEX3C, FBXO25, LHFPL2, SH3BGRL2, IDO2, STX16, GRPEL1, LRRC8D, OAZ2, EFR3A, SLC37A4, PSMD12, C11orf58, SRRT, SLC25A51, TMEM106B, PCSK6, TGOLN2, GLT1D1, CEP89, LYZL2, ZNF516, ASPSCR1, KLHL36, NAV2, TAB3, MYO16, ASPM, FRAT2, RAD18, SLC44A5, SLC6A4, PLXNB1, RALGPS2, CBR4, SARDH, ARMC9, HS3ST5, PDGFRB, SLC2A1, IFT81, ATOSA, FANCE, CNKSR3, ZNF24, TBC1D31, ACAA1, CEBPZ, CACNA1H, FHL2, RIMS1, RPS2, ALPK2, ZBTB38, CCL16, MED9, IGF2BP2, LRRC17, MARCKS, GPX2, INPP5F, TMEM98, FAM193B, SPAG9, DYNC2I2, TIMM50, TERF1, SEMA7A, TRIM24, EMP2, OSR1, HSPH1, LRIG1, AFDN, CMA1, FAHD1, DDX41, LGR5, LAMP1, LRCH1, SELENOF, NBN, TAB2, ADD3, CYREN, TMEM132B, EEPD1, IRX3, ARRB2, DHCR7, MROH8, GANAB, CCND1, ENKUR, MB21D2, MYCL, GPR108, HELQ, FOXO1, VAV2, SOBP, MYG1, PARK7, F11R, MAPKAP1, LATS2, PAQR8, ESS2, MTA2, ALLC, TAT, TUBE1, MRRF, MARCHF3, EPS8L2, DDR1, TMEM97, BCS1L, SRRM3, PCIF1, TTC8, MRPL53, BRCA2, ZBTB46, ZNF638, M6PR, KLHL21, WDR81, CALD1, HIF1AN, ABLIM1, LHFPL7, MYOM3, LANCL1, ABCF2, ARRDC3, TRA2A, CEP250, MARVELD2, CLUH, A1BG, DDX23, ERP29, MED13, XKR9, ARHGEF10L, UBXN4, KHDRBS3, SERPINF1, SS18L2, PLB1, ZNF587, OMP, SEPTIN10, STAG1, EGFL7, UTP14A, KLHL5, RPL23A, ABR, ATG4B, ANAPC1, TACC2, MAB21L3, SPOUT1, PLPP3, CDK6, PPIH, RNF144A, SRCIN1, EIF2S3, CHCHD2, PLXNC1, SPDYC, HABP4, CCDC77, MLLT10, TPM3, ALG14, ACSS3, GATC, HERC5, TGIF2, DNAJC10, APOC3, DVL3, DPF3, HECTD1, NDUFB1, NHSL1, FKBP1A, NSG1, TRIM50, NADK, ADAM19, TULP3, TYW5, SPRED2, TMEM263, TTC39B, SLC38A3, EEF2KMT, EXOC2, UBE2T, PLA2G2A, TCAIM, CIB1, TGM2, VAV3, PEPD, DMXL1, TRIM47, NOX3, DHX15, HDAC5, WDR26, YWHAQ, BCAR1, BHLHE41, SNX5, MRPS23, RPSA, PTPN12, MAPK1IP1L, C10orf88, RHOF, PYGL, ZRANB3, BRPF1, DDX39A, KRR1, KHK, ZNF500, ABCC1, CYP2U1, ZC3H18, KIAA1958, WWC2, ZCCHC2, BCAT1, PELI2, BCAP29, DERL1, UPK3A, IMMP1L, ALDOB, IMPACT, MRGPRX3, TACR1, STAG2, MOCS3, RELN, CREB3L2, SOCS3, PEX12, SLC12A7, TMEM51, NDUFV1, SPATS2L, TBL3, NEURL1B, MRPL33, FST, PER1, MACO1, KIZ, C5AR1, CCNH, CASP4, UBE2V2, ABHD15, KBTBD3, TMC7, BARX2, MACROD2, NUDT8, ELP1, ZCCHC14, ISM2, USP5, PPP4R2, TATDN2, CADM2, PIM1, CIMIP5, PNPO, RPS6KB2, FMO5, PCGF2, TRIM15, TBC1D19, PSMD6, CDIN1, NBEAL1, ITIH1, FBXO36, SDE2, MRPL3, PALB2, RNF34, ANAPC10, MAP4K5, NABP2, PLIN2, NKD1, GMPPB, PSMA5, SLC30A7, ZNF416, RPS6KA3, BAZ2B, SLIT1, SLC5A9, CAPN9, NR5A1, EXT1, WDR11, RIDA, NOS1AP, CFL1, ZNF7, GAK, INCENP, IQSEC1, EPAS1, PRKAA2, RBFOX2, LRRC28, RFC3, HS3ST3B1, GRM7, KNL1, CPN1, LRIF1, UFC1, CTIF, ELFN2, MTCH1, NIPA2, UROC1, UBAP1, KIF16B, TFEC, STAT6, SCAF8, BLOC1S4, SLC25A44, STAT3, CLPB, PPP6R1, TRMO, KLHDC1, ZNRF3, MYH9, ADCY7, BCAP31, REG3G, CA14, FIBP, CLK3, DST, CBX2, DCAF10

Column: mmc1.docx-1-Gene_Name
Caption: Multimedia component 1
Genes (5): NDRG1, G6PC1, PKM, MAP2K3, TBP

Column: mmc1.docx-2-Gene
Caption: Multimedia component 1
Genes (20): DNAJB1, ATF3, JUNB, ATAD3B, DDIT4, SRSF7, SERPINE1, CCL20, NR4A1, NUAK2, SLC7A5, CISH, TMEM52, HMGCS1, NFKBIA, MPV17L2, CDKN1A, C1orf159, ZC3H12A, SAMD10

Column: mmc1.docx-3-Gene
Caption: Multimedia component 1
Genes (21): PIM1, NR0B2, UBALD2, ARID5B, PTPRH, G6PC1, PCK1, TP53INP1, FAXDC2, CPEB3, PIK3IP1, PLEKHM3, HBP1, YPEL2, PNRC1, FMR1, KANK1, SLC38A2, CCNG2, KLHL24, INSIG2

Column: mmc1.docx-4-Gene
Caption: Multimedia component 1
Genes (9): CDKN1A, EXOSC4, NUAK2, DDIT4, RCAN1, SRRT, CISH, STARD4, CDC25A

Column: mmc1.docx-5-Gene
Caption: Multimedia component 1
Genes (19): OARD1, RSF1, UPF2, C1orf210, MAP3K8, PNRC1, MXI1, SLC19A2, PTCH1, WDR81, RNF39, PSTK, SLC35A5, KDM5B, IRF2BP2, UBR5, CCDC117, ORMDL3, MEIS1
